Source: Rummagene, which extracts columns of genes from supplementary tables. Genes are given as human symbols even where the study used another organism, and not in the table's order.

Genes (61): EOMES IL7R FCGR3A CD3D UGT8 CCR7 CNP CD79B LMNA IFNG ABCC9 VWF CD1C CCR5 CD37 CTHRC1 SEC11C CD3G KLF2 HIGD1B ANXA1 CD3E LEF1 MZB1 FA2H CNN1 GZMK CX3CR1 GZMB GNLY FGFBP2 TIGIT ZNF683 SELL CDKN1A CTLA4 STMN1 ACTA2 PRF1 KLRD1 PECAM1 CXCL13 CD163 CD8A GFAP CD8B FOXP3 CLDN5 FCER1A GPR183 CD4 ISLR KLRF1 GZMA IL2RA KCNJ8 OLIG2 CCL4L2 MKI67 CD68 CD14
Column: 41421_2025_828_MOESM3_ESM.xlsx-Sheet1-marker

Genes (1205): RSRC2 CPNE3 EMB CXCL9 TBCB RAP2B UPP1 SNX3 JCHAIN C3AR1 FOXP1 C11orf58 NFKBIZ BACC1 MAMDC2 RSAD2 PPP1R10 CTSD TALDO1 CTSA PSAP RBP4 MAFF IDH1 PSMA2 FAU S100A8 CEACAM6 EMP3 MS4A6A AGTRAP COTL1 ID3 DUSP2 RPLP2 RPLP0 ERN1 SINHCAF TTYH3 ITM2B MYADM HPGD TMEM176B STMN1 NR4A3 S100B RGCC SNN IRF8 CES1 RACK1 PLTP PAK1 RPS4X CD209 LILRB2 CD63 DUSP5 ARL4C SLC7A8 GNL3 EGLN3 RAB9A DDIT4 CFD MT-ND4 DNAJB1 VCAN IFI44L SERPINF1 BIN1 MS4A7 CHD3 HEXB BIRC3 TKT MYL12A HLA-DQB2 VASP IFRD1 CLEC2B RIPOR2 PIGR PLA2G7 OTUD1 NAV3 IFITM3 PKIB UBE2J1 RPS28 TMIGD3 PSME1 LGALS1 RPL41 GPR157 BZW2 PPM1N RPSA AIF1 CYP1B1 FCGR2A LRP1 ARPC5 RPS8 C12orf75 HSPA1B BTG1 PAXX UBE2L6 JUN EMP1 UBXN1 ALCAM ITSN1 CYB5A CALM3 RUNX3 SLC18A2 CLEC4A MKNK1 UBB RAB11FIP1 RPL38 GPR34 RPS15 KLF6 APOE SLCO2B1 AKR1C3 CX3CR1 UCHL3 ERO1A MDFIC RNF5 CITED2 UQCRH AP2S1 CAVIN2 LITAF OLR1 PHLDA1 LAMP3 RILPL2 SLC29A1 RPL15 CISD2 MCEMP1 RRBP1 MGLL YWHAQ PPT1 FRMD4B SLC25A5 PA2G4 LAP3 SLC15A4 SPATA13 FGL2 GDI2 CLTC CCR6 SLC39A8 CD1A MT-ND1 NFKB1 SUPT5H IER3 CD164 GLDN MACROH2A1 RAB8B NPC2 MT1G ACP5 C1QB SNX6 NRN1 RNASE2 CST3 LMNA CST7 ARRDC3 LPL MT-CO1 TNFRSF11B TGM2 NR4A2 FABP5 CXCL1 MT-CO3 NDRG2 POR ITM2A CFP CIB1 SUCNR1 APOBEC3A DNASE2 RPS18 NOPCHAP1 LYZ ARL4A ARAP2 TRADD TRPM4 PNRC1 CCNI DOCK4 RUNX2 IFIT2 ITM2C PLXDC2 RPS17 RASD1 SQSTM1 SMPDL3A SERF2 NFKBID GPCPD1 SKIL RPL37 PTPRE REL RPS6KA4 TSPAN13 RHOC SEC61B MX1 RPS3 PPIB IRAK2 KRT18 OFD1 NCOA4 SOCS6 JAK1 LILRB5 TANK HSPA5 GZMB SDS ELOB ALOX5 LY6E TRA2B SUB1 IL33R HMOX1 RPS9 HPGDS COBLL1 IDO1 S100A12 PSMB9 SERPING1 CREM LAMP1 MED13L GSN GPNMB PSMA4 SCGB3A1 HTRA1 RPL21 MT-ND4L BCL11A ADAP2 SERPINB1 IL1RN SLC2A5 LAPTM5 PARP14 IGSF6 RASSF4 TPI1 MDM2 HSPA6 RPL27A TMEM107 HLA-F PFN1 CLEC4E RPS5 LAMTOR1 ATOX1 FLNA RPL36 PABPC1 IFIT1 RASGEF1B HAMP CALB2 HNRNPA2B1 TAP1 EEF1D FYB1 MT-ND3 PTPN1 EBI3 CHORDC1 PLAAT4 CXCL2 MAPKAPK2 IGFLR1 PTCRA CD74 CA2 HLA-DPA1 CXCL8 NABP1 ARLN KLF2 PKM N4BP2L1 ABCA1 SELENOS BCL2A1 PTMS MAN1A1 ADAM28 LAT RPS27A SLAMF8 GPR82 CKLF TDP2 ALDH2 HSPE1 LDHA CALM2 ARPC1B FPR3 RAB11A CYTIP CARD16 CALHM6 ETS2 MSI2 TPSD1 B3GNT5 UVRAG BASP1 FCER1G MT1E PDK4 FBP1 RPS7 PLAU S100A6 CPM CD36 EPB41L2 PIM1 GBP1 PARK7 PLD3 BHLHE41 RPS16 MT-ND2 PEBP1 USP53 LY75 TPM4 SELENOP LILRA5 CSRNP1 KRT7 SOCS1 SFTPC CHCHD2 CTSZ SPI1 WSB1 SRGN H2AZ1 SFPQ IL10 RPS6 CCNG2 ZFAT OSCAR LIME1 JAML FOLR3 HDC MCL1 NIBAN3 RPL23A GNS HLA-DMA PSMB10 TASL RPS13 TIMP3 ATP5PF RETN NAALADL1 FSCN1 IL22RA2 SLC7A5 ADGRG1 BTF3 AQP9 SRRM2 GBP5 PLEK2 RAC2 HLA-DQA1 BTG2 CD52 HLA-A SIGLEC6 IQGAP1 LEO1 TMSB4X ZNF331 CCL4 C2 SH3BGRL3 TRAFD1 SNRPN MDH1 CHCHD10 LGALS3 CD4 GLIPR1 HLA-DQA2 GATA2 MXD1 MUC1 DCK ANKRD12 ALOX5AP TAGLN2 DUSP1 TNFAIP2 TXN NRP1 CKS2 SLC2A3 CALM1 CRIP1 KYNU PSMA7 HNRNPH1 RPL4 RPL3 ATP6V1F NFKBIA MYL12B OSTF1 CLU JUNB RPS3A APOC1 FYTTD1 CCL20 CCRL2 NEU1 STK17B MT-ATP6 SPTLC2 SUMO2 MIF CSF1R CD82 TUBA1A HSPD1 UBC RPL6 COXFA4 BCAT1 FNBP1 ANXA6 HNRNPDL IFIH1 PLBD1 CYBA TGFBR1 NACA DHRS7 HRH2 BCAP31 NUB1 GADD45B CAPG CTSC ARHGAP18 RPL31 ZFP36 PFDN5 DYNLL1 OAS3 AOC1 TCL1A CXCL10 TMEM176A EEF1A1 VAMP5 VDAC2 RPS25 HINT1 TSPAN4 RPL28 LAMP5 HSPA1A HLA-DRA RPL22 LAPTM4A LPCAT2 CHAD LTB TSC22D3 IL7R KIF2A TCN2 SOCS3 WDFY4 CSTA TGFBI BAG3 CD80 IL3RA NR4A1 MRC1 FUZ IL32 LSP1 CHMP1B CYSTM1 FCGR1A BLNK FILIP1L CD83 MYO1G CERS6 RPLP1 G0S2 ANXA7 TPM2 MAOB SLA RPS20 OSBPL8 SMPD3 SLC1A3 MTSS1 AHNAK CD40 PRR13 OGT GPX4 INSIG1 IVNS1ABP NUCB2 TNFSF10 CCL18 CSF3R NPM1 GRAP2 SGK1 C1orf162 CDKN1A IRF1 HMSD CTSB CD1C PLAAT3 TNFRSF9 GADD45A TOMM6 RPL35A GRSF1 C1orf54 NET1 ST6GAL1 AKR1B1 HERPUD1 PLD4 IDH3A PMEPA1 RGS16 P2RY13 RPL12 REPIN1 HLA-DMB CCL22 SELENOH CREG1 TXNIP RPL14 CD2 HCK MZB1 ARPC2 CYB561A3 GNG5 H2AZ2 CXCL17 PEA15 YBX1 CEP350 NAMPT A2M CD14 VIM PYCARD GOLGA4 TUBA1B RPS23 IFI6 TNF ISG20 PPM1K TRIB1 SPP1 TNFAIP3 DYNLT1 HS3ST1 OLFML2B RPL29 CIB2 CLIC3 CNN2 GCSAML CD69 PRELID1 ISCU NDUFV2 HLA-C SUSD1 CD81 OLFML3 SELL CR1 CD55 PPA1 LYVE1 COXFA4L3 MEF2C PLK3 LYST HSPA8 WFDC2 CFLAR SUSD3 EZR MARCKSL1 CXCR3 CEACAM8 FCGR2B TIMP2 FCHSD2 AP1S2 H3-3B DUSP4 SCIN ATP1B3 IGFBP4 CPA3 GYPC NOP10 CISH ANPEP BST2 ARL6IP5 AP2A2 MT-CYB UCP2 TSPAN33 BEX3 ARID5A RPL36A FUCA1 CD1E B2M TACSTD2 SORL1 FOLR2 FCN1 RPS24 SLCO5A1 RPL35 SHD ANTXR2 MT-ND5 SH2D4A RGS13 CCL2 IL1B RNASE6 SEPTIN1 STAB1 SOD2 GNAS CCL3L1 RPL8 PPP1R15A HMGN2 EGR1 LRPAP1 GBP4 ENO1 KCNMB1 EIF4A3 NLRP3 OAS1 C1QC VEGFA ATP6V0D1 HSPB1 CDKN2D C1QA FN1 CCL4L2 KCNMA1 IRF4 TFRC SLC20A1 CCL13 MPP1 TRAF4 C12orf57 MMP19 CIRBP APBB1IP DNASE1L3 RPL37A DCTPP1 SCD IFI44 IL2RA RPL19 IFI30 PTMA CDK2AP2 PTGS2 LGMN SDC3 CD207 CTSS LTC4S CEBPD RNASE1 MS4A4A ADM GAS6 NUCKS1 APLP2 DUT CLEC4C SPARC MAP1A NME2 PARM1 HSPH1 WWP1 CTSL TSPO TESPA1 AKR1A1 SSR4 EPSTI1 HSP90AB1 TREM1 POLR1F MRPL18 PRDX1 PACSIN1 CCDC69 GLRX NAPSA AZU1 SERPINA1 RPS12 IQGAP2 RPL13A MGST3 VOPP1 ANXA3 POMP MMP14 PSME2 RHOB PLAC8 RPL27 GTF3A AGR2 SMDT1 GMFG ITGA4 H4C3 SEC61G RPL24 GLUL RHOF EDF1 LGALS2 IL1A SOX4 SDCBP FPR1 LCP1 CYFIP1 MYO5A IER2 UGCG FCGR3A SFTPA1 MARCO SKP1 CSF2RB NFE2L2 CD302 OAZ1 CTSH TPP1 B4GALT1 DERL3 BACE2 ID2 GPR183 CD59 SIGLEC1 TSTD1 GSTO1 LRRC26 LMO4 CLEC12A POGLUT1 PRMT9 RPS10 ANXA2 IGFBP3 CLIC2 ANKRD22 ANXA1 CCDC186 LGALS3BP DAPP1 HLA-DOB ST3GAL5 STAT1 PLEK EDNRB RPL23 PCOLCE2 TMEM14B KDM6B DENND3 RHBDF2 TNFSF13B NEDD9 TOMM7 PRDX6 KLF4 SCARB2 PMAIP1 NPL PPP1R14A ARHGDIB SLC16A10 VWA5A RPL34 EIF4E ALDH1A1 TUBB6 MGST1 TNFAIP8 IFNGR1 RPL9 CSTB CXCL3 YWHAH IFIT3 PMP22 SDC2 ENO2 FCGRT RNH1 GABARAPL1 STARD7 NR3C1 RIPK2 OPN3 VSIG4 NUPR1 ZFP36L1 SFT2D2 ASAH1 XBP1 NSMCE1 RPL17 IFITM2 SLC34A2 COMMD6 LPAR3 KLF10 CD68 VAMP8 ANXA5 ACOT7 HLA-DRB5 S100A9 CYBB PSMA6 DDX24 GAPT RPL30 CCL17 MYL6 TPSB2 EEF1B2 HBEGF ACSL4 GNG2 ARHGEF6 LCN2 ATP5MC3 LIMCH1 SCT HIGD1A RGS1 APP P2RY14 PLGRKT APOC2 UBA52 MCOLN1 IPCEF1 LDLRAD4 PALM2AKAP2 GPR65 MEF2A CXCL11 CCR7 TUBB RGS2 CLEC10A RFTN1 RHEX TIMP1 SF3B1 BRD2 PAF1 GAPDH EIF5 CD48 LTA4H DNAJB4 ERCC1 RPL22L1 S100A10 SMIM5 LY96 ZC3H7B SAMHD1 EEF1G PPP1R14B SRGAP2 OAS2 DSTN ARHGAP10 F13A1 CLDN1 TRIM22 ACTB NCF2 CCDC50 OTOA MSR1 RPL18A EIF1 RPS27L VSIR MT-CO2 DUSP6 TRAF1 FAM162A HLA-DPB1 FOSB BLOC1S1 GRINA ICAM3 LPAR6 ICAM1 FOS TRIP10 ATF3 CD9 SIVA1 CD84 CCND3 ERP29 RPS2 HLA-DQB1 HIF1A PGD LIPA P2RY10 PPIF MPEG1 HSP90B1 SMC6 ACTR3 FCER1A CD2AP RPL7A ARPC3 ERICH1 DBI RPL36AL RNF130 ETV3 DAB2 HNRNPA1 MNDA SFTPA2 TUBA1C SPRY1 RPL32 RPL10 AREG RPS27 GNA15 IFI35 RPL13 DDX5 S100A4 CD300E TTN RPS21 NGLY1 GABARAPL2 SOCS2 ZFAND2A EREG BRI3 JUND MX2 ZDHHC17 MAP3K13 SRSF7 DHRS9 RPL10A GRN SAT1 CCND2 SAMSN1 MS4A2 BZW1 IFI27 SP110 TMSB10 CYP27A1 TPT1 PRMT7 CNRIP1 RNASET2 TCF4 IGFBP2 CLIC1 CD47 SRP14 NBDY S100A11 IL4I1 JPT1 SPIB FXYD5 GSTP1 TSC22D1 CD86 THBS1 YPEL5 TSC22D2 ZFP36L2 CCL8 PTGDS CXXC5 MT1X PLXNC1 H1-10 SLC48A1 ISG15 LST1 SPCS1 MTHFD2 LY86 STXBP2 P2RY12 SLC40A1 THBD IL18 TNFRSF1B C3 GK FLT3 CTSG SLC38A1 LAD1 CCDC88A FCGBP KIT GCSAM IRF7 SNX10 SELENOK NMRK1 RPL11 RPL18 SMYD3 CD163 CXCR4 C5AR1 SYNGR2 DDX3X CCL19 DNAJA1 HSP90AA1 PPARG RPS19 PLAUR PLIN2 FTL MAF RPS11 SAMD9L NINJ1 LIMD2 FGR IL6ST NAP1L1 RPL26 MT1F FTH1 RPS15A RPL7 COLEC12 DNAJB6 RPS14 BLVRB RGS10 EVI2B CACYBP HMGN3 CMTM6 CAP1 H3-3A POLB IL2RG SCGB3A2 BHLHE40 RALA CH25H LILRA4 PPDPF SLAMF7 LDHB EGR2 PLP2 CD44 CPVL SPINT2 SFTPB TAX1BP3 TYMP SLC45A3 MT2A KCTD12 HLA-DRB1 UBE2A TBC1D4 ATP5MG MAFB STK4 RPL5 TREM2 XAF1 TMEM14C RELB CSF2RA CCL3 BEST1 GCHFR TPSAB1 RAB32 PGK1 OSTC ELF1 RPS29 WARS1 EGR3 IGF1 MARCKS ACSL1 TRAM1 OST4 DNAJA4 ACTG1 SIRPA TNFSF13 CCNL1 RBPJ NRP2
Column: 41421_2025_828_MOESM5_ESM.xlsx-myeloid_cell_top_marker_genes-gene

Genes (3): EXOSC10 EXOSC2 EXOSC9
Column: 41421_2025_828_MOESM6_ESM.xlsx-enriched_GO-program; 41421_2025_828_MOESM6_ESM.xlsx-refined_genes-meta-program_id

Genes (198): PERP HMGA1 DDT FN1 RBP1 TNFSF10 GBP3 SAA2 TNFRSF6B RNASE1 TF SAA1 TFPI2 CA9 RGCC AGR3 C3 CCL3 S100A9 HLA-F HLA-DPA1 AKR1B10 C4BPA KRT14 KRT23 ISG15 SLC34A2 RHCG TRAM1 BCL2L15 RPL13A CTSH PGC CLDN18 SFTPA2 PIPOX CCL15 HMGA2 S100A8 LAGE3 SERPINE1 UPK1B RPS6 RPS21 VTN KRT5 FXYD3 LY6E LCN2 MFAP2 IFI44 AQP3 SLPI EEF1A1 KRT16 SCGB3A2 CYB5A SLC1A7 MX2 IFIT3 ITGA3 RPL13 RPL21 DHCR24 ALPL RPS3 PHLDA1 FXYD5 CAPG GAPDH HLA-DRB1 VIL1 ITIH2 PAGE4 KCNJ15 G6PD RPL27A TSPAN1 PDZK1IP1 NDUFB1 AQP1 PITX1 TFR2 STEAP1 GCLC RPS29 COL7A1 PLAT IGFBP3 KLF10 MX1 PEBP4 SLC2A1 SNAI2 CAPNS1 SFTPC RPS27 CPM SFTPA1 RPL28 KRT17 GBP2 ALB VAMP5 IFIT1 EMP3 CD163L1 KLK5 OAS2 PRAP1 RPL30 RARRES1 RPL39 B2M CCL20 CCL4 MMP7 RGS1 GC IFI27 SCGB3A1 HLA-DRA SFTPD LGALS2 GPC1 SAMD9 CXCL17 AKR1C1 AKR1C2 RPS18 KYNU APOH GJB2 SFTPB SPINK1 PLG NNMT SEMA7A PIGR FGG CSTA S100A4 SERPINB3 KRT19 CEP290 PDZK1 PSMA6 SFTA2 CRIP1 LAMP3 SAMD9L SLC7A11 EPDR1 YKT6 TRIM29 NAPSA FGB COL6A2 CLDN6 LRRK2 PRSS23 SELENBP1 CTSE TYROBP RPL31 IFI44L KRT6A CAV1 SRPX EGR1 IFI6 S100A2 LY6D RPL37 TINAGL1 ABCA3 COXFA4L3 CTHRC1 LYZ C1QB GPR87 SAA4 FGA SMIM3 AMBP MMP14 AGT SLC16A3 PLAAT4 XAF1 CAST SERPINA4 IDO1 CD74 COL6A1 CST6 NPC2 FOS
Column: 41421_2025_828_MOESM6_ESM.xlsx-refined_genes-gene

Genes (1150): PDS5A ARPC5L NDUFA13 STARD10 SDR16C5 KRT8 VMP1 IFITM2 PSMB1 TRIB1 SPTSSA OCIAD2 FTL ANAPC11 RPS26 WARS1 ERRFI1 RBBP7 IFI27 PEA15 ID3 TAPBP HLA-F CKLF LPCAT1 NME1 NDUFB11 ETNK1 RPL36A SYAP1 COMT AKR1A1 HLA-B ALPL GUK1 RPL3 FASN PPP3CA UBE2H ELAPOR2 HECTD1 REV1 QDPR NAPSA CTSZ ABCA3 PDAP1 ENSA CWC15 SRP19 ANK3 PSMA1 IDI1 PARP14 COX5B OAS1 PRDX1 PHACTR2 SERP1 HSD17B4 ALDH2 TKT RPN2 BANF1 SLC35A1 DYNC1LI2 PSMB9 CHCHD2 DYNLL1 UBC FLRT3 SLC25A4 EPS8 COL8A1 SELENOW CRIP2 SGMS1 PLD3 COX5A DLC1 ACSL4 BCLAF1 HLA-DQB1 ENC1 RAP1GAP KIAA0408 BUD31 PHF3 RPL24 MID1IP1 MYO1B IFI35 BEX4 PSMB3 ERLEC1 NDUFA6 EDEM1 MX2 TAP1 RNF213 DAZAP2 ATP6V1F MYO5C ARPC1A BUD23 FDFT1 SLC46A2 GOLGB1 CYBRD1 AK1 EPAS1 IST1 CEBPA STX16 ETV1 DUSP6 CCDC69 CDV3 CLDN3 ITGB1 SERPING1 RABGAP1L RPA3 SF3B5 YWHAZ RBM39 CD302 CANX SOD1 DPP4 PID1 RNF114 TUBA1A NAA20 MECOM SKP1 CD74 GNB2 CXCL17 TGFBR2 TPM1 NDUFC2 MACROH2A1 COLEC12 CAMLG ACSL1 SMIM22 MCL1 RAB5IF NNMT ITFG1 MGST3 TFPI GUCY1A1 CHD3 MDK HSPA5 DNAJC2 PTPN13 G3BP1 SLIRP RBM8A MAGED1 RPL4 MUC20 NOP53 HNRNPC ELOA SPINT2 ATOX1 ATP8A1 MPHOSPH8 SAMHD1 ADSS2 USP12 LAMTOR2 PDE4D MDH2 SNRPB SH3BP5 MSLN SLAIN2 ST14 PSMB8 PSMB5 HLA-DRA STAT1 NRGN H1-0 ATP5F1E MT-CO2 LTAP1 RACK1 CEP290 CELF2 SP110 SAT1 KIF5B ZNF706 CTBP2 NTN4 HMGB1 TSC22D1 CETN2 CPB2 TNFRSF1A CLPTM1L EIF4E2 AGTRAP PHB1 CHMP4B CDC42 SLC34A2 CYB5R3 ZFP36L1 ID1 SRP9 HSP90AA1 C19orf53 TNIP3 SPCS1 VAMP2 BMP5 SNRPD2 RPS23 SNRPE PSME1 CCDC25 LRRC36 SPCS3 ARHGEF12 ROMO1 TMEM167A IL1R1 SRI OAT NBN VPS13A RAB11FIP1 JUND ASS1 SLC6A14 DCXR APOO F3 TOP1 FOXP1 YWHAE HMGN1 FGD4 DMBT1 ITSN2 NEDD8 ZMYND11 BKGD NDUFA12 HSPA1A ANKRD12 NUDC ITGA6 PDIA3 CLTC SCAMP3 BNIP3L PPP1R1B CD81 ESYT2 TPM4 COX14 SOX4 TYMP PKM CDK12 TAGLN2 CLDN4 GSTA4 CD46 AKAP13 NASP SRSF5 HEXB RGS2 TUBB ELF3 MLEC DNAJA1 PRDX2 MT-CYB RGS16 TRIM22 ADGRF5 RNASE1 MGLL POLR2C HP1BP3 ATP5MJ PSMB10 MT-CO1 TRAPPC1 BLVRA RBCK1 NDUFB4 CAPN2 CRIP1 BCAP31 TNFSF13 STEAP2 ADGRF1 HLA-DPA1 SLC25A39 FAM177A1 MCTS1 SNRPF PSMA7 ZNHIT1 MT-ND1 SAT2 C5 STEAP4 PLAU TBCA OFD1 UNC13B ITGB6 HSP90B1 SNX30 LIMA1 KRT18 EBPL ZNF385B COXFA4 S100A10 ST3GAL5 TSPAN6 RPLP1 CCDC92 HLF TUBA1C RHOBTB2 CFB LY6E HNRNPA2B1 NME2 SLC50A1 PSMC2 ATP6V0E1 TMSB10 HHLA2 SFTPB TCF25 GPX4 MRPS21 TUBA1B ERH WDR45B HLA-E SFTPA1 WDR83OS ZDHHC3 CALM2 CYCS OAZ1 CCT3 CACNA2D2 PFDN2 GLO1 SUMO2 AURKAIP1 OSMR TCEA1 LSM8 POLE4 CAST EFCAB14 HYI MRPL55 TXNIP SMS PARP1 UQCRH PPP2R5A PDLIM1 PGK1 JPT1 RHEB CXCL2 VPS29 SFTPA2 SCD DNAJB6 SLC1A7 COX6A1 PRKCSH PPP2CB RBPMS RPL8 GADD45GIP1 VEGFA IFIH1 ENO1 SFTPC UBA52 PMM1 TMEM14B ATP5MF ENY2 LAGE3 RPS28 PDCD6 PSME3IP1 EIF3E PLSCR1 WWC2 EIF3H PPP2CA SACM1L LMNA PPIA MORF4L1 PAM FNIP2 NAE1 SAMD9L COX6C NDUFB2 LCN2 TAF7 C1R PRRC2C CBR1 AGPAT2 SMIM3 MRPS33 SLC25A6 HAS3 IARS2 NFIX CITED2 RAMP1 HLA-A NACA SEPTIN7 LPL DNAJC3 ADAR SLPI FUS NUB1 SAMD9 SLFN5 ZC3H13 APH1A C1orf21 TACC1 IFI44L ILF2 RPL35A ARF4 ATP1A1 PPP4C TES ATP5MG NUPR1 MYLK PRSS8 GKN2 FTH1 CDH1 ACAT1 ABCC3 SLC39A8 RPS21 CTSD GAPDH RPS14 GADD45G CD47 APP RRBP1 RPS27L ESF1 SORT1 EIF1AX RAB2A KDELR2 NR3C1 NDUFS5 LGALS3BP RPS4X NDUFB3 PSMA6 ODC1 KLF6 NDUFA2 KCNJ15 IQGAP1 OAS3 FAU TRIM24 AGR3 LAMP3 GSTM3 ID2 MFSD2A MT-ATP6 HLA-DRB1 CYB5A ISCU EBAG9 ATP5F1D C11orf96 NPM1 TMCO1 GRN HM13 TPPP3 IER3 EDNRB ACTR3 ACADL ATP5PO PTTG1IP NRP1 CAV2 TRMT112 RAD23A TMBIM6 IER2 DUOXA1 PSME2 C19orf33 MRPS24 RPL13 MTUS1 LYPLA1 QSOX1 CLIC3 COPA ZFP36L2 RPL30 SCGB3A1 AQP1 NDUFA8 SERPINH1 CEACAM6 TMEM87A RNPC3 RPL21 NCOA7 ABHD2 HSD17B6 BAZ1A TMT1A CEP350 HSPA1B HMGCS1 PNISR MSMO1 ICAM1 MRPL13 HSPA8 PTGES3 NUP58 DCBLD2 EIF2AK1 S100A14 UQCRB PSMD8 PSMA3 POLR2K LYST CCPG1 IVD MBNL1 IRX3 BST2 NUTF2 PSMB7 DEK RHOC DAP3 SLC22A31 NENF NAPA TMEM245 PIGR HPCAL1 ADAM15 SLC22A3 COPS9 WSB1 LGALS1 MACC1 CLIC1 NDUFB6 RAN TIMP1 IFI6 RPL12 ZDHHC9 LRRK2 TMEM125 C12orf57 CHD4 PPP1R15A C1S ATP6AP2 CLDN18 KRTCAP2 TACSTD2 TXN JAK1 NT5C3A NAMPT PSMD11 EIF2S3 ATP5MC3 SMARCA5 NQO1 GLG1 ISG15 ACSS3 ZNFX1 SLC4A4 TXNRD1 COBLL1 RPL35 NAXE ARFGEF3 FAM184A PDIA4 NPNT SEC11C SOD2 NDUFB10 MIF MACROD2 SLC25A36 ATP5PD DSTN IER5 ARL2BP C16orf89 ITM2B SUB1 SREK1IP1 HSPD1 LIMCH1 DDX60 SNRPD1 MRC2 UQCRQ CIRBP MICAL2 UTRN COX8A ID4 BTN3A2 ADIRF COX6B1 NPC2 DNAJB14 ACTG1 TRIM2 CYSTM1 TLE5 GNAQ S100A11 SEM1 MAOA GBP3 BTF3 RNF130 USO1 MMP7 CNIH4 NFKBIA IFI44 TRIR CDKL2 CREG1 CFL1 SELENBP1 RTN4 PTPN12 MX1 P3H2 PSMB2 TXNDC17 EMP2 DIAPH2 SUGCT RPL19 CA2 RCN1 TMEM164 HLA-DOA NDUFA1 GPRC5A HNRNPAB RPL27 STIP1 NDUFS6 NDUFB9 CIAO2B HSPA9 IDO1 COPS6 ATP6V0B UBL3 ERGIC3 TNS1 LDHB SARAF MRPL41 SUCLG1 LGALS9 LMAN2 ARGLU1 CTSA VPS35 EEF1A1 RNASE4 AQP4 MAL2 LGALSL CXCL14 GOLGA4 ANXA2 HSDL2 SCARB2 ALCAM CEBPD DCTN1 RPL37 DNAJC15 EIF2S2 ANAPC16 USP8 TSPYL1 NCOR1 PPIC SDC1 MARCKSL1 VPS36 CDC50B TMED9 RPL39 SEC61G HLA-DMA TPT1 MAP1LC3B PRKAR1A SRSF2 IFIT3 VEPH1 SCGB3A2 ABHD11 COX7C GABARAPL2 EID1 CNN3 PET100 RNASET2 ESAM TNFSF10 CHP1 HIF1A TMEM41B MEGF9 VDAC1 EPRS1 TIMM17B IRX2 ARPC3 PTRHD1 CD36 SPATS2L TMSB4X RPS18 CDC50A WNK1 LAP3 TSPAN13 GABARAP QPRT C3 GDE1 YWHAG ALOX15B SH3BGRL3 RRAD LGI3 ETS2 GANC RALY HLA-DRB5 PBRM1 C2 TRAM1 MT-ND2 UBE2L6 PABPC1 JUN EPCAM RPL18A ACSS2 CYP4B1 NFIC PRDX4 OAS2 RBM26 ETV5 WIF1 RPL18 RPL23A CD151 ZNF638 S100A6 RPS12 AHCYL2 HSPA4 KIF22 EFNA1 FXYD3 ARL6IP1 RNF145 PGC SENP6 TTC3 POLR1F ITGA2 BHLHE40 DSG2 EGFR BAZ2B H3-3A GNAS NEBL MUC1 PSMB4 ERGIC1 NOP58 HLA-C BMP3 CLINT1 MID1 PUM2 RFC1 TACC2 FMO5 SNRPC TMEM230 CRIM1 JUNB FOXQ1 HINT1 ATP5F1B ATP2C1 JTB PSMD2 LMO7 ATP1B1 CDK2AP2 SSB SFTPD RPS9 C4BPA SQSTM1 TMEM243 CALU KIF1C RNF181 DAP TMC5 RPS11 CD59 CENPC TST ERP29 SFTA2 EIF3I CXCL8 LRRFIP1 HLA-DMB PXMP4 HES1 CYP1B1 IFIT2 ACSL3 BMP2 PLA2G1B CRABP2 CALR PCM1 SYNGR2 GOLIM4 CD44 LAPTM4B IRF1 YBX3 CD24 TSPAN14 SRM CHLSN HSPE1 SERINC1 IFI16 RPS6 FABP5 ATP6V1G1 ACBD3 NBEAL1 HP NUFIP2 SELENOP MKNK2 SNX25 ELOC ATP2B4 ESD CAPNS1 CCDC6 GLTP RER1 FGFR2 DPYSL2 POLR1D TMEM208 DHCR24 PRELID3B TAX1BP1 PROS1 SFPQ ZNF106 EZR TMEM50A EIF6 CBX3 RPL34 NEDD4L AK3 PEBP4 PARM1 ARPC1B RPS6KA2 SSBP1 SNRPB2 C5orf15 BTG2 SCIN FILIP1 CGNL1 PRDX6 DBI S100A13 FOLR1 IRF7 CCND1 FGGY SSR4 MLPH PON2 ELOB IL6ST DDX5 SUMO1 COX7B RAB31 TGOLN2 SPTBN1 RHOBTB3 CBX1 SIAE KRT10 DHX29 WFDC2 EPHX1 ASPH CASP4 SHISA5 EIF4B H2AZ1 DNAJB1 LDHA TALDO1 SLC3A2 CCT6A MORF4L2 EEF2 MBIP CCNL2 RAC1 RPS6KA3 NOP56 FNDC3A TTC19 H2AZ2 PHLDA2 PSAP ACTB RPL9 TM4SF1 ANXA4 MPZL2 BORCS7 CCNL1 MAP3K20 MT2A ROS1 POMP AQP3 ANP32E PFDN4 BTG1 SNF8 DRAP1 MRPL15 DUOX1 IFITM3 DCPH1 KIDINS220 CSTB WWTR1 PDZK1IP1 MAP3K13 SEC63 GALNT5 TNFRSF12A UBB LARP1 PLAAT4 TOMM6 SNRPG SH3YL1 ARF1 CDS1 CLU PSMF1 NDUFS8 UQCR10 DRAM1 PTK7 RASGRF1 TTN CHMP3 KRT23 FRMD4B PSMA2 CRTAC1 RBIS ATF3 ATP11A ARL4A ACTN4 GDF15 RPS4Y1 PCYOX1 REXO2 MYO9A PRPF8 MTRR MAP1LC3A TNIK MRFAP1 ANKRD11 TMEM59 PSMA5 KLF5 IFT57 HSP90AB1 CTSH GGCT CAT PARK7 SERPINA1 SFN ADM MICOS10 ATP5PF NCOA4 KRT7 DUSP1 ARL6IP5 CFI ADI1 MT-CO3 IDS BDH2 PDHA1 PAFAH1B1 HMGB3 ALDH3A2 PPP1CB ARRDC3 CNPY2 PRELID1 KLF13 PPP1R14B RAB27A HHIP ANP32A SLCO4C1 BAIAP2L1 SUSD2 HSPH1 STEAP1 CSF3R EEF1D IFIT1 LACTB2 CACYBP NECAB1 RIGI HSPB1 VAMP8 ATP13A4 ARL5A MT-ND3 B2M POU3F2 PRKDC TPM3 CST3 SECISBP2L ASAH1 EPDR1 HMGA1 KRT19 EMB HNRNPU CCT5 TMEM205 NDUFAB1 YWHAB TCEAL9 UBE2A SERPINB1 SMARCA2 RPS2 CTSS PTMS HACD2 ZNF281 CSNK2B AGR2 TERF2IP TAOK3 NAA38 PSMD4
Column: 41421_2025_828_MOESM7_ESM.xlsx-LM06p-2vsLM06p-1-SYMBOL; 41421_2025_828_MOESM7_ESM.xlsx-LM06p-2vsLM06p-1-gene

Genes (401): SCGB3A2 SFTPB LAPTM4B HMGB3 SUMO1 TXNIP NELL1 NACA RPL41 GTF2I YWHAZ AHR CYBA CNPY2 SSBP1 DDIT4 FUS IER2 RPL34 YWHAH TNIP3 B2M DPY30 SRP14 CHMP4B LDHB CRIP2 LPCAT1 NUFIP2 PLAU LCN2 NPC2 CST3 KMT2E NDUFA2 JPT1 ICAM1 ARHGAP5 CLDN3 SPINK1 EFNA1 RPL35 NOP10 SRSF2 STMN1 MAGED1 JUNB MT-ND1 AKR1A1 ZNFX1 RAB11A NKX2-1 TMEM205 BRI3 CXCL14 RPLP2 C6orf62 PPP1R14B KRT23 IDH1 CAST SF3B6 PFN1 OST4 EIF4A2 SOX4 SNRPG CEBPD TMX4 SET GNAS SNRPC SFTPA2 PKM HOPX UQCRQ ECHS1 DDX17 PRELID1 MT-CO1 BMP5 NAPSA NFKBIZ RPS24 IFIT2 EIF3I HINT1 LGALS1 PHF20L1 LMNA BRD7 RNPC3 TIMM8B NENF EMB NPM1 UQCR10 NQO1 PNRC1 EGR1 TYMP AQP3 ARL6IP4 SLFN5 SFTPA1 MACF1 NNMT SERF2 NHP2 KMT2A HNRNPH1 RPS21 IFITM3 HSPH1 GDF15 MBNL1 DDX60 S100A11 IFI44L KTN1 WDR83OS COPS9 MZT2B LGALS3 SFTA2 H2AZ2 GNPTAB ANP32E WARS1 SNRPD1 IFI6 RPL30 SNX3 TCIM SAMD9 IER3 SFTPC IFITM2 PSMA2 RPS8 ATP5MC3 MAGI3 FOSB ATP1A1 COL8A1 DYNLT1 TES CDK12 TTC3 IRX3 TOB1 CITED2 CCNL2 HSPA1A DYNC1LI2 TRIM2 MYOF GSPT1 XAF1 HLA-DMA SON RRAD PON2 SRRM2 AQP1 HSP90AA1 TMSB10 TNFSF10 SYNE1 HHLA2 DNAJB1 RAC1 HSPB1 BAIAP2L1 NFKBIA RPS4X EIF5B ADGRF1 PSMB2 DUSP1 IL6ST STX16 RNF141 CXCL8 JUN AGR3 MRPS34 ZFP36L2 MT-ATP6 ABRACL TIMP1 MTDH REEP5 ENO1 ERRFI1 CTSH SMIM30 SLC6A14 SNRPD2 NDUFS5 WSB1 EZR N4BP1 BST2 RPS29 AGR2 WNK1 ATP5IF1 MMP7 NDNF S100A6 FOXQ1 ATP5F1B CTSB HLA-DMB PGD ISG15 ADAR GADD45GIP1 COX7B LAGE3 ABCC3 NUB1 CRIP1 TFPI2 IER5 COX14 HIP1 RPS12 PARP14 MT-ND4 RBM39 CALR IFIT3 SLC34A2 ARRDC3 COX5B GPRC5A TMED9 C5 NAA20 DRAM1 NDUFB3 HSPA1B PSAP NUDC HSP90AB1 TCEA1 BRD2 DTX3L CLEC2B KRT10 BBLN LYST CAPN2 MDK IFIH1 HNRNPA2B1 BEX3 FTL SDC4 COX17 PTBP3 MRPL36 DBI PTGES PSMB7 SAR1A GNB2 PPP1R15A TMA7 ANXA4 SPATS2L ACBD3 TAF10 HSP90B1 VEGFA S100A10 GUK1 SMS TRMT112 SFPQ ACSS2 IDS QPRT RPS2 SCGB3A1 FTH1 EIF5 ATF3 MT-CO2 S100A9 HLA-DPB1 PDHA1 NCOA7 MT-CO3 CD55 ARL4A RNF213 SUB1 XBP1 APOL6 BTG3 TUBA1B MT-CYB MUC20 TCEAL4 MAL2 CLINT1 CTSC DNAJA1 SYNE2 PRRC2C LMO7 MX1 LTAP1 TAPBP GPNMB IRF7 UQCRH DSTN MGLL VMP1 MRPS21 HLA-F CELF1 ATP5MF CEP350 OAS1 PHLDA2 BAZ1B RPS27 CD63 KMT2C RIGI DECR1 FOS ANAPC16 UBE2H SUMO2 PLS3 ITGA2 HLA-DPA1 OAS2 CCND1 IFIT1 MT-ND2 CEBPB LMO3 CRABP2 SLC1A7 PSME1 GLO1 RNASE1 PRDX1 C1orf122 MRPL41 PCBD1 ARHGDIB RBIS STEAP2 SRSF9 DDX3X BTG1 MSN VDAC1 DEK MICOS10 SCIN HES1 CXCL2 MX2 GADD45B PSMA4 RPL5 RPS17 TXN H2AZ1 CPM SH3BP5 SRSF7 EGFR RAD21 PDXK PTPN12 ATP6V1G1 MAP1LC3A CEACAM6 GNG5 CCNL1 HLA-DRA PIGR POU3F2 MT2A SEC13 SAMD9L MACC1 HSPA8 MT-ND5 TRIB1 PTPN1
Column: 41421_2025_828_MOESM7_ESM.xlsx-LM06vsLM06p-2-SYMBOL; 41421_2025_828_MOESM7_ESM.xlsx-LM06vsLM06p-2-gene

Genes (1027): CDK2AP2 ATP5MJ ARPC5L WDR1 CHLSN GADD45G PPFIBP1 LRRFIP1 SPOCK3 GOSR2 FTH1 AHNAK STAT1 TPM4 IGF1R TCEAL9 PABPC1 B2M ZC3HAV1 EIF4EBP1 ITGA2 SLC30A1 ABLIM1 STMN1 TGM2 MT1F ITIH5 ELK3 TES SNRPG SSBP1 RRBP1 HLA-E TFRC ANGPT2 SUB1 PSMA2 OAZ1 APOLD1 TUBA1C CLU MFSD2A SMCHD1 AP2S1 PDCD5 HAPLN1 TCF4 TJP1 TAX1BP3 CHCHD1 PTP4A3 MYDGF PPP1R15A ABHD5 LIMS2 GJA1 EMCN TAMALIN WASF2 ROCK2 TMEM167A GGCT UBA52 H3-3B RAB31 TM4SF1 BEX3 DOCK4 ACTR2 ATP5PB CDK2AP1 SRGN RPL10A TCEAL4 IFI16 BRD2 SCARB1 MAP4 SELENOF JAG1 CBX3 YWHAZ RPLP2 GGT5 SH3BP5 ST8SIA4 CTNNA1 SRSF5 MX1 MRPL20 DIPK2B XRCC5 DDIT4 MYO1B ST6GAL1 PLIN2 IER5 METTL9 SLC39A10 COLGALT1 UQCR10 PDXK AIF1L DNAJB11 RPL21 MORF4L2 XAF1 RPL41 ARHGDIB MT-ATP6 SORBS3 FNDC3B EIF4G2 MARCKS DOCK9 SOS1 SLC38A3 A2M COX16 CMTM8 GYPC CDKN1A HTRA1 SMIM3 RPS10 SAT1 SEC61A1 VMP1 CLEC3B SRGAP2B YPEL2 SEC61B RDX PPARD FOXQ1 TXNDC17 ATP5MC2 NHERF2 SPARCL1 NFKBIA FYN TSPAN15 OCLN COL18A1 EIF1 ZBTB16 TCN2 NR4A1 H4C3 FLNA COX14 MARCKSL1 SGMS1 SPARC NUCLEOLIN RPL7 PROCR ACKR3 WWTR1 MAOA LHFPL6 LMCD1 LIMCH1 RAMP3 EEF1G H2AX MCL1 ITGA5 SYNE1 CFAP20 MXI1 CDC123 NME2 SLCO2B1 SBDS RPL31 TMSB4X RNF144B UNC5B PRMT1 MAP4K2 ARLN SPRY4 TMEM35B TLE1 PSMA5 RPL3 SLCO4A1 PMEPA1 GALNT15 PKP4 FOXC1 PRCP AFAP1L2 RBPMS PLXNA2 EEF1B2 EPSTI1 RHOB LYPLA1 YWHAB MMRN2 CTBS PSMA6 RPS6 CALCOCO2 CFL1 COX4I1 MMP14 FXYD5 JCAD PSMB3 TXNL1 EIF4A2 CACYBP DUSP6 RALA ABCB1 ATOX1 ARL5B HM13 PSMD7 NUDT5 TNS1 RPS4X OSTC ID1 DNAJA1 LRP8 ESYT2 HSPA1B SMIM10 CALCRL UPP1 RPS23 DCHS1 IGFBP3 ERVK3-1 TIPE1 CD63 EGFL7 BAMBI HDAC2 PAPSS1 IFI27L2 PCDH17 PPP2R1A HMOX2 ATP5IF1 ERGIC3 FAM89A RPN2 THBD RBM17 PON2 NOX4 SF3B6 COTL1 IGFBP7 NFKBIZ GADD45B SOCS3 MRPS21 CD46 PPP1R10 SLC38A5 MXD4 GNAS ARF1 ATP5PO VAMP2 SRARP SPINT2 ARL15 GPBP1 RAN PSMA1 CD34 EID1 HRCT1 SLC39A8 MAP4K4 TSC22D3 GADD45A MAP3K8 PLLP IER2 SRSF2 FABP5 S100A11 TOMM6 PSMB4 COBLL1 JUNB RHOJ HSBP1 APP CCNL1 KDR LMNA SF3B5 MIF TSPAN13 MDK MRPL36 AFAP1L1 ETS1 HMGB1 MRPL51 ADIRF MYL12B CLIC1 SPAG9 WDR83OS SEMA3F SRP14 ZYX SLC7A5 STAT3 APLNR HSP90AA1 RNF7 TCEAL8 TLE4 HECW2 RSAD2 RPL27A AP3S1 SMAD1 MT-CYB COX5A SSB MEF2C GNG10 ITGB1 MRPL17 RPLP0 NME3 PLS3 IRF1 RPS16 MPZL2 BACE2 SSR2 CIRBP PECAM1 PDLIM5 CAPZB RPL37A FAM167B BDKRB2 RPL5 SOX18 HMGB2 HLA-B VWF SLCO2A1 SLC12A2 ATP5F1A PPP1R14A TFPI EIF5 PSMB8 HIF3A PRXL2A ACTB SRP72 PSMB5 SLC7A11 PPIB HNRNPD ATXN7L3B RUNDC3B RAB13 NAMPT ZIC2 NPIPB5 ELOVL7 CALR NDUFS5 NDUFB2 LDHB MTUS1 ADGRL4 DNM2 IFRD1 SNRPE PLXND1 BAX FILIP1 EIF5A CCT6A CANX PGM2L1 ADAMTS9 LY6E NAP1L1 RPL27 SAP18 HYAL2 ITM2A MT-CO1 HMGN2 ATP6V0E1 TRIM69 LIMS1 GASK1B RBM3 CDH5 RAMP2 NICOL1 ABL2 GPR4 GMFG SPCS3 NDUFA6 ANKRD37 CAMTA1 EGR1 USP54 RNF145 H2AZ1 STMP1 CARHSP1 DAD1 RPL17 EIF4E2 NET1 NPM1 JAM2 PPIA TIMP1 PLAAT3 HLF TBC1D4 PFDN4 HSPG2 EGFL8 HIF1A IGFBP4 COXFA4 SEC14L1 CDKN1B RBBP6 ECSCR REXO2 UQCRH SYNE2 ENTPD1 DDX21 RASGRP3 SEMA6B ARPC3 ESM1 VDAC1 FLNB PDLIM1 PGRMC1 LSR PLAT SH3BP4 SORT1 ACE ADAMTS1 SLC16A1 BTG1 BNIP3 FUS TUBA1A TBC1D12 EIF3M LAPTM4B LXN GRN ANXA2 PERP BRK1 RND3 SERPINH1 RAB11A IPO11 ALPL PNRC1 EHD4 MLEC STING1 YWHAG UQCRQ TUBB6 RNF115 NSUN6 SRSF11 SLC52A3 C1orf54 CCT3 GRB10 DECR1 PDK4 ATP5MG STC1 DYSF CDH13 ELOVL1 HEXIM1 MT-ND5 PSMA7 CYSTM1 SLC25A6 BBLN CSNK1A1 PPP1CB PLEKHO1 SYNGR2 MRPL33 MT-ND2 TMED9 RPS17 CNOT6L TIMM8B RPL10 CFI USP53 CXXC5 ISG15 UBB SRGAP2 TOMM5 NOTCH4 MT1M PRKAR1A SNRPD1 MGP RAC1 GBP4 GALNT1 NEDD8 RPS28 BANF1 YWHAH RNASE1 CFH CXCL12 SYNPO TNFSF10 MACROH2A1 CYTL1 PXDC1 TSPAN18 RSL1D1 CTHRC1 UBE2L6 RPS29 SOX4 GAS6 EMP2 CHCHD2 CD200 CD74 DYNLT1 ADIPOR2 EIF2S2 RGS3 EPN2 PCDH12 COL6A2 ANKS1A GATA2 SNU13 TGFB1 FOSB KANK3 DNAJB1 GIMAP7 RPS3A RPS3 RPL18A ATP6V0C COL4A1 CCT5 LY96 RPS26 MT1E EPAS1 IER3 ILF2 RCN1 PTPRM GIMAP1 GTF3C6 RPS14 IL3RA DYNLRB1 ICAM1 RFLNB SEPTIN2 IER5L TIMM13 SGK1 NR3C1 MRPS6 TNFRSF14 PLCB1 TPST2 OAF JUND SNRPD2 IVNS1ABP HSPA1A DBI CNPY2 N4BP2L2 LAMTOR5 DEGS2 PRDX1 CD93 NDUFB11 CKLF PPA1 TMEM50B PDIA4 LPAR6 MATN3 STT3B P4HB GPX8 ZFP36L1 CD9 LAMTOR2 CALM2 SPTAN1 MMP2 PDLIM2 CCT2 H1-10 BSG TSPAN12 LARP7 KLF2 PHPT1 SEC61G PSMB9 ACTG1 LAMC1 EVA1B HNRNPC COX7A2 CTSC ST6GALNAC1 UQCRB PHACTR2 MT1X TMEM255B SEC13 CTSB MAP1B KLF4 FAP DNAJB6 IL6ST IFI44L CLDN5 SRSF7 EFNA1 HSPA5 RPS18 WSB1 MT-ND1 ATP1B3 COL5A2 MANF SELENOP GADD45GIP1 PDCD4 IFIT1 FAU CGNL1 RPS27L DEGS1 LAPTM4A APEX1 ZFP36 SNRPC LMO2 DUSP1 TNFRSF4 LPP EIF4G3 SH3BGRL3 SNRPB BTNL9 PSMD14 TOB1 EFNB2 MT2A SH2B3 TMEM123 UBE2J1 MGAT1 PEA15 GDI2 GRAMD1A PLSCR1 FRMD4B CD276 RPL12 C19orf53 PRDX4 SFPQ PLVAP HERC2 F2R PXDN AKR1C3 H2AJ PTMS ELOVL5 COL4A2 PRDX3 ITGA1 BMPR2 CNIH4 RPS27 MRPL13 EPHX1 BTG2 STXBP6 IFIT3 STOM ATP5F1B LBH ARGLU1 GLUL NRN1 APLN SEC31A ARRDC2 RPL6 TP53I11 LGALS1 RPL38 BST2 TM4SF18 CYLD NQO1 PLOD1 KDELR2 CAVIN3 PMAIP1 CRIM1 SRSF3 FSTL1 LOXL2 VSIR PTGDS ENG CSRNP1 SPOCK2 ARPC2 SRRM2 CSRP2 OST4 NDUFB6 YWHAQ TINAGL1 SH3GLB1 RCSD1 CA4 CCT8 RPL23 FKBP1A RPL35 ZEB1 VKORC1 HERPUD1 MT-CO3 TPM1 BGN HOPX CCND3 THY1 SLCO1A2 TIMP3 ARPC1B HES1 ASPH ARL4A PGK1 ABHD17A RRAGA CCN1 PCBD1 NRP1 GPCPD1 SLC2A1 SDCBP SEM1 LRRC32 ABRACL ATP5MF JUN NXN IFITM1 SOX17 LAMB1 JAK1 LDB2 LGALS3 DDX3X RPL13A TIPARP AUTS2 NME1 SYNCRIP ADGRL2 PRSS23 MT-CO2 CEBPD TKT LAPTM5 BCL6B CNIH1 TUBB NUTF2 VWA1 ACTR3 SSR4 GPR85 S100A16 SMARCE1 MYL6 OMD TALDO1 MAFF TMEM50A MT-ND4 TMED2 APLP2 IKBIP SLC7A1 ADRM1 NID2 NDUFAB1 ANKRD12 RSRP1 CD320 PARP14 LAP3 RPL4 STAB1 AGFG1 CXCL2 GMDS ATP6AP1 EEF1A1 ENO1 PSMA4 TSPAN4 NKTR MCAM CAP1 MSN EMP1 RAI14 HLA-C HNRNPH1 ZKSCAN1 SWAP70 ICAM2 PKIG CMTM3 PGM2 PTTG1IP SLC3A2 SLC25A5 IRF9 STARD4 AKAP12 PLPP3 TBX3 RPS11 TUBB4B AFDN CD99 CST3 INTS6 CCDC186 CNBP CYB5R3 ARHGAP18 ATP5F1E BLCAP SPTBN1 CCNY GABARAPL2 SNRPB2 CMIP GTF2I SORBS2 LAMA4 FOS NID1 NOP10 LGALS9 INSR SVIL ACVR1 EDN3 PARK7 VASH1 C6orf62 ADAMTS5 TMEM88 PLEKHA1 RPSA RPL23A CALU CXCR4 SERF2 RRAS GPR146 EIF4A1 HLA-F RPS5 HSP90B1 NONO ADD1 CYBA PDIA3 ATP2B1 CALD1 SELENOH YME1L1 MGST3 AQP1 RPL36A ARPC5 RPLP1 FOLH1 SOD2 JUP MGLL C2CD4B TMOD2 ZBTB38 PDIA6 IFNGR1 PTPRB GAPDH ANXA3 PPP1R14B SHC1 DDIT3 IFI6 TSPAN5 MPV17 ANAPC11 RTRAF ISCU ATP5F1C CASP4 CARD16 IFI35 DEPP1 PRX SARNP UBE2S PNP UBC SERTAD1 NREP ANGPTL2 RPS20 ABCG2 ANKRD29 TSC22D1 ANP32B SNX3 PSMD10 ARF4 SLC5A6 EDN1 CD81 PTPRE RPS19 GIMAP5 RPS4Y1 SERPINB6 CAVIN2 FZD4 IRAK3 PREX1 NHP2 FOXP1 LEPR PFDN2 RPS2 AKAP13 OAZ2 NDUFB3 SPRY1 SH3BGRL IFITM2 S100A10 TCIM COL15A1 ERH EIF3E PFN1 GSTO1 NOSTRIN TACC1 RPL15 ST8SIA6 RPL30 THSD4 COX7A1 CA2 SHC2 IFI27 CD59 RSU1 HDAC1 SEC62 CEBPB FAM107A ATP10A LIFR
Column: 41421_2025_828_MOESM8_ESM.xlsx-Endo1vsEndo2-SYMBOL; 41421_2025_828_MOESM8_ESM.xlsx-Endo1vsEndo2-gene

Paper: PMC12397330
